Paper: PMC10964710
Gene lists read by software from the paper's tables and supplementary files (Rummagene). Names were converted to human gene symbols, whatever the organism studied; row order is not kept.

Column: 12967_2024_5117_MOESM1_ESM.docx-0-Ensembl_ID; 12967_2024_5117_MOESM1_ESM.docx-0-Gene_name; 12967_2024_5117_MOESM1_ESM.docx-2-
Genes (13): ISG15 OASL PLSCR1 IFI6 IFIT1 IFIT2 RSAD2 IFIT3 IRF7 SELL HERC5 OAS3 MX1
